Paper: PMC8722218
Gene lists read by software from the paper's tables and supplementary files (Rummagene). Names were converted to human gene symbols, whatever the organism studied; row order is not kept.

Column: 12885_2021_Article_9070.nxml--Gene_symbol
Caption: interaction (PPI) network and the network was modified by cytoscape software 3.8.2. There were 1**4**  Rank of the top 20 genes in the PPI networkCATAPOBHPC3FGAAHSGAPOEKNG1FGGGCEHHADHTFA2MAMBPAGTHPXITIH4ACAA1ACOX2ECI2
Genes (20): A2M, ACAA1, ACOX2, AGT, AHSG, AMBP, APOB, APOE, C3, CAT, ECI2, EHHADH, FGA, FGG, GC, HP, HPX, ITIH4, KNG1, TF
